Paper: PMC5498621
Source: Rummagene, which extracts columns of genes from supplementary tables. Genes are given as human symbols even where the study used another organism, and not in the table's order.

Column: 11095_2017_2130_MOESM1_ESM.docx-1-MASTER_TFs
Caption: Figure **1**  (DOCX 2041 kb)
Genes (17): ARID1A, ASCL1, BCL11A, CHAF1B, ELK1, MEF2C, MEF2D, NEUROD1, NR1D1, NR6A1, PAX6, PPARD, PROX1, PRRX1, SOX10, ST18, TBR1

Column: 11095_2017_2130_MOESM1_ESM.docx-2-GENE
Caption: Figure **1**  (DOCX 2041 kb)
Genes (41): ARID1A, ARNT2, BCL6, CEBPA, CHAF1B, EGR1, ELK1, FOXA2, GATA4, GFI1, HEY2, ID3, INO80, JUNB, KLF13, KLF6, KLF9, LHX2, MEF2C, MEF2D, MYT1L, NEUROD1, NFE2L2, NFIX, NKX2-2, NOTCH1, NR1D1, OLIG2, PAX6, PROX1, PRRX1, RBPJ, RXRA, SIRT1, SOX10, SOX2, ST18, TBR1, TCF4, ZHX2, ZNF24
